Paper: PMC5370158
Source: Rummagene, which extracts columns of genes from supplementary tables. Genes are given as human symbols even where the study used another organism, and not in the table's order.

Column: pone.0174766.s004.xlsx-Sheet1-Unnamed_1
Caption: The minimal dataset underlying our findings is available in **S1 Table**  Codon-level co-occurrences between germline and somatic variants.(XLSX)  Click here for additional data file
Genes (357): A1BG, AAGAB, ABCA4, ABCC4, ABCC8, ACSM1, ACTN3, ACVR2B, ADAMTS14, ADCY8, ADGRB1, ADGRE3, ADGRF4, ADGRF5, ADGRL3, ADGRV1, ADH1B, ADRB1, AHNAK2, AKAP3, AKNA, AKR1B10, ALDH1L1, ALDH4A1, ALK, ALOX12, AP2A2, APLNR, APOBR, ASAP1, ASXL3, ATP10B, ATP2C2, AURKB, BANF2, BPIFB4, BRCA2, C4orf17, CABYR, CAMKK2, CASR, CASZ1, CBX8, CCDC116, CCDC170, CD200R1, CD300E, CEMIP2, CEP128, CERS5, CFAP69, CHCHD6, CLCN7, CLEC4F, CNGB3, CNOT3, CNTLN, CNTN3, CNTN5, COL5A2, COL6A5, COL6A6, CSF2RA, CSMD1, CYP11B1, CYP2A7, DBN1, DCDC2, DCHS2, DDIAS, DENND1C, DENND2A, DNAH10, DNAH5, DNAH8, DOCK2, DOCK6, DOLPP1, DRC1, DRD3, DSC3, DSG4, DSPP, DTHD1, DYNC1H1, DYRK4, E2F2, EEF2K, EFCAB7, ELAVL4, EML2, EP400, EPHA2, ESF1, ESR1, EXD2, F11, FAM135A, FAM171A1, FAM177B, FAM90A1, FAT1, FAT4, FBXO39, FCRL5, FCRLB, FER1L6, FGF6, FHL5, FMOD, FRMD1, FRMPD1, FYCO1, GALNT8, GFRAL, GLI2, GLRA3, GLT6D1, GLYAT, GMEB2, HAVCR1, HELZ2, HERC2, HINFP, HLA-B, HLA-C, HOXB1, HPSE, HRG, HRNR, ICAM5, IGDCC4, IL10RA, IL12RB1, IQUB, ITIH6, ITPRID1, ITSN1, JCAD, KIAA0586, KIAA1217, KIF2B, KIFC3, KIR3DL1, KIZ, KLHDC8A, KLRC3, KMT2C, KRT10, KRT19, KRT3, KRT35, KRT39, KRT40, KRT74, KRT76, KRT80, KRTAP10-10, KRTAP10-6, KRTAP5-10, KRTAP5-5, LARP1B, LILRA2, LIPT2, LLGL2, LRG1, LRRFIP1, LYZL2, LZTS2, MAGEB16, MAP3K4, MCHR1, METTL2A, MFN1, MGAT1, MICA, MICAL2, MMEL1, MORC2, MT1A, MUC15, MUC16, MUC5B, MYH3, MYO5C, MYOT, NACA, NAV3, NDNF, NEURL4, NGEF, NLRP13, NLRP14, NLRP4, NMUR2, NOP56, NPAP1, NRAP, OBSCN, OR10A2, OR10A4, OR10G4, OR11G2, OR13C9, OR2C1, OR2G6, OR2J2, OR2T11, OR2T27, OR2T33, OR2T8, OR4C16, OR4C46, OR4D9, OR4N4, OR4Q3, OR51B2, OR51B6, OR51F1, OR52H1, OR52K1, OR56A3, OR5A1, OR5AK2, OR5D14, OR5H15, OR5I1, OR5P2, OR8K1, PADI4, PAQR7, PARP4, PCDH9, PCDHA9, PCDHB10, PCLO, PDE2A, PDE4DIP, PEX1, PIK3AP1, PLEC, PLIN4, PLXND1, POLR1A, POM121L12, POMT2, PPFIA3, PRDM10, PRG2, PRG4, PRKD2, PRLHR, PRRC2A, PSG7, PSKH2, PTDSS2, PTPN22, PTPRB, PTPRD, PTPRE, PTPRN2, PTX4, RAB11FIP1, RET, RHBDD2, RIOK2, RPAP1, RSPH3, RXFP4, SALL4, SARAF, SATL1, SCAP, SCN10A, SCN2A, SDK2, SFRP4, SIGIRR, SLC13A3, SLC22A12, SLC25A37, SLC28A1, SLC39A14, SLC39A7, SLC44A4, SLC4A3, SLC60A1, SLC7A9, SLC9A1, SLCO1B3, SLFN11, SLIT3, SMAP2, SMARCA4, SMC1B, SMCHD1, SOHLH1, SPINK6, SPRR1B, SPTBN5, SPTLC3, SRGAP2, ST8SIA3, STAB1, SVIL, SYCP1, SYNE1, TADA2A, TAS2R31, TCAF2, TCL1B, TM4SF5, TMC3, TMEM131L, TMEM37, TMPRSS6, TMTC4, TNPO3, TP53, TPH2, TPO, TRAPPC11, TRIM58, TRPM1, TRPM6, TRPV4, TSSC4, TTN, UGT2B17, UGT2B7, UMODL1, UNC13A, USP42, VASN, VPS8, VRTN, VWA2, WNK2, XCL2, YLPM1, YTHDC1, ZACN, ZNF112, ZNF223, ZNF229, ZNF286A, ZNF304, ZNF385D, ZNF417, ZNF469, ZNF488, ZNF534, ZNF626, ZNF667, ZNF677, ZNF737, ZNF813
